Paper: PMC7589450
Gene lists read by software from the paper's tables and supplementary files (Rummagene). Names were converted to human gene symbols, whatever the organism studied; row order is not kept.

Column: CEA-50-1148-s001.docx-3-GENE_SYMBOL
Caption: of study subjects and clinical characteristics are described in more detail in the Appendix **S1**  App S1  Click here for additional data file
Genes (29): SYT9, PTPRD, DOC2B, TENT4A, CNGA4, MAD1L1, RFX3, TIGAR, ERC1, MYLK4, SLC43A2, PRKAR1B, IDUA, LYRM4, RBFOX1, CSMD1, TSPAN9, CREBBP, CRACR2A, RAB11B, RBAK-RBAKDN, PLCB1, RBAK, FHIP1B, FARS2, SDK1, SRD5A1, WNK1, ADARB2

Column: CEA-50-1148-s001.docx-4-GeneSymbol
Caption: of study subjects and clinical characteristics are described in more detail in the Appendix **S1**  App S1  Click here for additional data file
Genes (45): RTP4, DHX58, OAS1, OAS3, USP18, IFITM2, SIGLEC1, ISG15, OAS2, RORC, IRF7, LY6E, HERC6, CD40LG, CMPK2, GZMH, BST2, IFI35, CKB, ADARB2, IFIT2, RIGI, H3C15, EPSTI1, IFIH1, OASL, NSG1, STAT2, IFIT5, IFI6, RSAD2, IFIT3, SPATS2L, ZBP1, TNFSF10, XAF1, NT5C3A, PARP12, SAMD9, HERC5, MX1, IFIT1, IFI27, IFITM3, EIF2AK2

Column: CEA-50-1148-s001.docx-5-GeneSymbol
Caption: of study subjects and clinical characteristics are described in more detail in the Appendix **S1**  App S1  Click here for additional data file
Genes (209): GNG13, MT2A, SERPINB2, HBD, CXCL5, MT1A, CEBPB, S100A9, ANXA8L1, VDR, LILRA6, IRAK3, HK2, ADM, IL1B, SERPINB4, DUSP6, LRRC2, GPR84, HBEGF, NLRC4, HPSE, IGSF6, DRAM1, MMP1, MARCKS, SRMS, IL17F, SIRPA, MT1B, VEGFA, DOCK4, JAKMIP3, SIGLEC15, CCL20, C5AR1, CXCL1, CCL3, CYP3A7, S100A8, CLEC4D, MMP9, FCGR2A, CSF3, CD300E, LILRB3, CTSB, LAMB3, ITGB3, EOMES, GK, ZNF683, CCL2, SOWAHC, TMEM132A, F3, CXCL13, VPS18, FTH1, LHFPL2, NINJ1, GGT5, LY6G5C, GP1BB, CDC42EP2, LILRA2, AQP9, C11orf96, CES1, CXCL2, TMEM51, CCL8, HEY1, PPP6R1, ACKR5, SULT6B1, LILRA4, FCAR, SPINK1, MT1H, SOD2, CD86, IL24, MET, MT1E, IL1RN, PAPSS2, MARCO, RIN2, UGT2B10, MRTFB, MT1HL1, MT1G, PID1, SMPDL3A, EMP1, NIBAN2, TLR2, MAFB, BATF2, PMP22, SECTM1, LGI4, TNFAIP6, REP15, CCR1, KRT79, PDPN, TNFAIP2, ARHGEF10L, HCK, FCGR2C, GJB2, TM4SF1, COXFA4L3, NIPAL4, SEPTIN10, CCL5, PYGL, ACOD1, NAMPT, MCEMP1, ANKRD22, CCDC66, CD14, SLC25A37, UBD, ADGRE3, CCL18, SMARCA4, ANPEP, RHOU, SLC24A3, CD93, EMILIN2, LILRB2, CCL7, TREM1, RETN, SERPINB3, ARNT2, LRRC9, CA12, CX3CR1, C3, IL36G, TNFRSF8, CTSL, ST18, ABCA1, RPA4, GPR179, DUSP1, IER3, TNIP3, LRRC25, VCAN, ITGB8, MT1F, FPR1, CXCL8, IFNG, GNA15, S1PR3, GZMH, SOCS3, CEMIP, FGFBP2, GSDME, BICC1, MUCL1, RAPH1, TIMP1, SLC39A8, S100A12, CXCL3, ARRDC4, CXCL9, CCL3L3, MT1M, CCL1, CD163, SLC7A7, IL6, IL19, MT1X, SLAMF8, FPR2, TM4SF19, G0S2, PTGS2, TAF1L, LIMK2, IL1A, TLR4, C2CD4B, APCDD1, RAB31, SPEN, SERPINA1, PLAUR, GK3, NRGN, OSM, SLC11A1, TRPM2, EPB41L3, LILRA3, NLRP3

Column: CEA-50-1148-s001.docx-6-GeneSymbol
Caption: of study subjects and clinical characteristics are described in more detail in the Appendix **S1**  App S1  Click here for additional data file
Genes (73): IL24, CYP3A7, SLC25A37, ADM, SEPTIN10, LRRC25, IL1B, GDF15, S100A12, IL1A, C3, MT1F, PLPP3, NDST1, TFPI2, SOWAHC, S100A8, CCL3L3, TIMP1, S100A9, CXCL6, MT1G, THBD, CXCL3, NAMPT, MGST1, CXCL5, TCL1A, GPR84, PLA2G7, FCAR, NCF2, MMP19, CCL2, SIGLEC5, IL6, MS4A4A, MAFB, C5AR1, PTX3, CD163, CCL7, NIBAN2, ITGB8, TLR2, TM4SF1, SMPDL3A, HNMT, CH25H, CXCL2, PLAUR, PDPN, CXCL8, CCL3, GPR162, CXCL1, IL36G, IL19, TREM1, MT1H, LILRA6, CCL4L2, TM4SF19, PID1, CD14, MMP9, SERPINB2, HBEGF, IRAK3, SLC7A7, GNA15, CSF3, SOD2
